Paper: PMC11343614
Gene lists read by software from the paper's tables and supplementary files (Rummagene). Names were converted to human gene symbols, whatever the organism studied; row order is not kept.

Column: fvets-11-1393706.nxml-Table_1-Gen_name
Genes (38): TUBA3E, PRDX5, GAPDHS, PGAM2, TEX101, ADAM20, LPL, IZUMO1, SERPINA5, ACRBP, ARSA, APOA4, SERPINE2, SPAM1, VAMP3, TIMP2, ACTB, CS, C4BPA, MDH2, GPI, ENO1, ZPBP, ATP1A4, PGK2, RNASE4, SPACA1, GSN, ACO2, IZUMO4, TUBB4B, PRKAR1A, ACE, PEBP1, PEBP4, DLD, QSOX1, DCK
